Paper: PMC12396113
Gene lists read by software from the paper's tables and supplementary files (Rummagene). Names were converted to human gene symbols, whatever the organism studied; row order is not kept.

Column: NIHMS2103957-supplement-MMC3.xlsx-Table_S3-gene
Genes (137): AARS2 AASS ABCB10 ABCB7 ABCB8 ACAD10 ACAD9 ACADVL ACAT1 ACO2 ACOT9 ACSF2 ACSS1 AFG3L2 AIFM1 ALDH18A1 ALDH1B1 ALDH1L2 ALDH2 ALDH4A1 ALDH5A1 ALDH6A1 ALDH7A1 ALDH9A1 ATP5F1A ATP5MF-PTCD1 BCKDK CDK5RAP1 CLPB CLPX COQ3 COQ8A COQ8B CPS1 CPT2 CS DAP3 DARS2 DELE1 DGLUCY DHTKD1 DHX30 DLAT DLD ELAC2 ERAL1 ETFDH FASTKD2 FECH FPGS GATB GCAT GFM1 GFM2 GHITM GLDC GLS GOT2 GPAM GPD2 GUF1 HADHA HADHB HDHD5 HSPA9 HSPD1 IARS2 IDH2 IMMT LARS2 LETM1 LONP1 LRPPRC MAIP1 MARS2 ME2 METTL17 MIPEP MMUT MRPL37 MRPL38 MRPS27 MRPS30 MRPS5 MTIF2 MTPAP NARS2 NDUFA10 NDUFA9 NDUFS2 NLRX1 NNT NT5DC2 OAT OGDH OMA1 OPA1 OXA1L OXCT1 OXSM PC PCCB PDE12 PDHA1 PDHX PDK1 PDPR PGS1 PISD PITRM1 PMPCA PMPCB PNPT1 POLDIP2 POLG POLRMT PRORP PTCD1 PTCD3 RARS2 RHOT2 SDHA SELENOO SHMT2 SLC30A9 SPG7 SUPV3L1 TARS2 TFB2M TIMM44 TOP1MT TRAP1 TRMT10C TXNRD2 UQCRC1 YARS2 YME1L1

Column: NIHMS2103957-supplement-MMC4.xlsx-de_Zikun_20241216_AP_vs_Total-Gene_Symbol
Genes (637): ABCF1 ABCF2 ACLY ACTA1 ACTB ACTG1 ADAR ADRM1 AIMP1 AK2 ALB ALYREF AMIGO2 AMOT ANAPC10 ANKHD1 ANKZF1 ANO2 APOBEC3C APTX ARHGAP19 ARL6IP4 ATAD3A ATP5F1A ATXN2 ATXN2L ATXN7L2 BAG2 BCL2L12 BLM BRD2 BTF3 BTF3L4 C12orf56 C19orf47 C19orf53 C1orf35 CAD CALM3 CAMK2D CAPZB CASTOR2 CBFA2T3 CBX3 CBX4 CCDC121 CCDC124 CCDC137 CCDC59 CCT2 CCT3 CCT4 CCT5 CCT6A CCT7 CDC20 CDC73 CDK9 CENATAC CEP131 CEP170 CFL1 CGGBP1 CHCHD3 CHERP CHTOP CLASP2 CLINT1 CLNS1A CLPB CLTA CLTC CMAS CMSS1 CMYA5 COIL COLGALT1 CORO1C CRKL CSNK1A1 CSNK1D CSNK1E CSNK2A1 CUX1 CWC15 DAP DBN1 DDA1 DDX1 DDX17 DDX18 DDX28 DDX39A DDX3X DDX47 DDX5 DDX52 DDX56 DDX60L DEK DES DHX30 DHX36 DIMT1 DNAJB6 DNAJC11 DNAJC8 DOCK7 DRG1 DSP DUSP11 EDC3 EDC4 EEF1A1 EEF1E1 EEF1G EEF2 EIF1AD EIF1AX EIF2AK2 EIF2S1 EIF2S3 EIF4A3 ELAVL1 ELOB EMC6 EMG1 EPPK1 ERAL1 ERH ERI1 EXOSC1 EXOSC10 EXOSC3 EXOSC4 EXOSC8 FAM120A FAM133A FASN FBL FCF1 FGF2 FKBP3 FKBP8 FLNA FLNB FLOT1 FRG1 FUBP3 FXN FXR1 FXR2 GAPDHS GAR1 GDAP1 GIGYF2 GKAP1 GPATCH4 GRIP2 GRK4 GRK5 GRWD1 GSTP1 GTF2A1 GTPBP1 GTPBP6 GTSE1 H1-0 H1-10 H1-2 H1-4 H2AC20 H2AC6 H2AZ2 H2BC12 H2BC13 H2BC18 H2BC21 H2BC5 HAT1 HDAC1 HDGFL2 HK1 HLTF HMGA1 HMGA2 HMGN2 HMGN3 HMGN4 HNRNPA0 HNRNPA1 HNRNPA2B1 HNRNPA3 HNRNPAB HNRNPC HNRNPD HNRNPF HNRNPH1 HNRNPH2 HNRNPK HNRNPL HNRNPLL HNRNPM HNRNPR HNRNPU HOXA5 HOXB9 HOXD11 HSD17B10 HSPA1B HSPA5 HSPA8 HSPA9 HSPD1 IGF2BP1 IGF2BP3 ILF3 IMMT IMPDH2 INA IRF2BP2 IRS4 ISG20L2 ITPR3 JUN KATNA1 KHDRBS1 KHSRP KIF1B KIF2A KIF7 KLF12 KPNB1 KRT1 KRT9 LARP1 LARP4 LIMA1 LRRC47 LRRC75A LSM14A LSM14B LUC7L2 LZTS2 MAGOH MAP4K4 MAP7D1 MAP7D3 MAPK6 MATR3 MAZ MCAT MCCC1 MCCC2 MCM3 MCM5 METAP1 MIB1 MICOS10 MICOS13 MIEF1 MIF MKI67 MORF4L2 MPG MRM3 MRPL10 MRPL11 MRPL14 MRPL15 MRPL17 MRPL19 MRPL2 MRPL3 MRPL33 MRPL39 MRPL46 MRPL53 MRPS11 MRPS14 MRPS16 MRPS17 MRPS18B MRPS21 MRPS23 MRPS31 MRPS34 MRPS6 MRPS9 MTCH1 MTHFD1 MTRFR MYH10 MYH14 MYH9 MYL12B MYL6 MYO1B MYO1C MYO1H MYO5A MYO6 NACA NCBP3 NDUFA10 NDUFA2 NDUFA7 NEFL NEFM NEURL4 NIPSNAP1 NKAP NKRF NKX2-4 NME2 NOB1 NOL11 NONO NOP10 NOP58 NPM1 NPM3 NRDE2 NSUN2 NSUN5 NTHL1 NTPCR NUCLEOLIN NUDT16L1 NUFIP2 NUMA1 NUP153 NUP155 NUP35 OGT PA2G4 PABPC1 PABPC4 PABPN1 PAICS PAK1IP1 PAM16 PARK7 PARP1 PARP2 PCBP1 PCBP2 PCCA PCCB PCM1 PCMT1 PDAP1 PDCD2 PDCD2L PDCD4 PDCD6 PDE12 PDF PDHA1 PDHB PEF1 PELO PFKL PFKM PGAM1 PGAM5 PHB2 PHF6 PHF8 PHGDH PIAS3 PINX1 PIP5K1A PITX2 PKM PLEC PLK1 PLRG1 POLDIP3 POLE3 POLR1F POP7 PPIA PPIB PPP1CB PPP1CC PPP1R9A PPP1R9B PQBP1 PRDX1 PRKAR1A PRKDC PRMT5 PRPF31 PRPS2 PRR3 PRRC2A PRRC2B PRRC2C PRSS3 PSIP1 PSMD4 PTBP1 PTPRD PTRH1 PUM1 PUSL1 PYCR2 PYCR3 PYGB PYM1 RAE1 RASGRF2 RBM14 RBM15 RBM17 RBM28 RBM42 RBMX RCC1 RCC2 RDH13 RFPL4B RNF2 RNMT RNPS1 RP9 RPL10A RPL11 RPL12 RPL13 RPL13A RPL14 RPL15 RPL17 RPL18 RPL18A RPL19 RPL21 RPL22 RPL22L1 RPL23 RPL23A RPL24 RPL26 RPL27 RPL27A RPL28 RPL29 RPL3 RPL30 RPL31 RPL32 RPL34 RPL35 RPL35A RPL36 RPL36A RPL37A RPL38 RPL39 RPL4 RPL5 RPL6 RPL7 RPL7A RPL8 RPLP1 RPP14 RPP25 RPP30 RPRD1A RPS10 RPS11 RPS12 RPS13 RPS14 RPS15A RPS16 RPS17 RPS18 RPS19 RPS19BP1 RPS2 RPS20 RPS21 RPS23 RPS24 RPS25 RPS26 RPS27 RPS27A RPS28 RPS29 RPS3 RPS3A RPS4X RPS5 RPS6 RPS7 RPS8 RPS9 RPSA RPUSD3 RPUSD4 RRBP1 RRP1 RRP1B RRP36 RRP8 RSBN1L RSL1D1 RTCB RTF1 RTRAF SAFB SAFB2 SARM1 SBK2 SDHA SDHB SEC16A SEC61B SELENOH SERBP1 SERF2 SF1 SF3B6 SFPQ SH2B2 SLC25A5 SLIRP SMNDC1 SNRNP27 SNRPA1 SNRPB SNRPB2 SNRPD1 SNRPD2 SNRPD3 SNRPE SNRPG SNU13 SPTAN1 SPTBN1 SPTY2D1 SRBD1 SRP14 SRP9 SRRM2 SRSF1 SRSF10 SRSF2 SRSF3 SRSF5 SRSF9 SSBP1 STARD9 STOML2 SUB1 SURF6 SYNCRIP TARDBP TCEANC2 TCOF1 TCP1 TEAD1 TENT2 TFAM TFB1M THAP11 THRAP3 THYN1 TMA16 TMOD3 TMPO TOE1 TOLLIP TOM1 TOMM20 TOMM22 TOMM40 TOMM5 TOMM6 TOMM7 TP53 TP53RK TPRN TRMT10C TRMT1L TRMT2A TRUB2 TSLIG3A TSLIG3B TUBA1A TUBB2A TUBB4B TUT7 TXN U2AF1L4 U2SURP UBA5 UBR5 UBTF UPF1 UTP14A VDAC1 VDAC2 VIM VRK3 WRNIP1 XRN2 XTBD1 YBX1 YTHDF1 YTHDF2 YWHAH ZC3H15 ZCCHC17 ZFC3H1 ZFP64 ZGLP1 ZIC2 ZNF24 ZNF277 ZNF326 ZNF346 ZNF362 ZNF384 ZNF501 ZNF512 ZNF593 ZNF598 ZNF768 ZNF837 ZRANB2 ZSCAN23

Column: NIHMS2103957-supplement-MMC2.xlsx-Sheet1-gene
Genes (746): AARS2 AASS ABCB10 ABCB7 ABCB8 ABCD3 ABHD10 ABHD11 ACAA1 ACAA2 ACAD10 ACAD9 ACADM ACADSB ACADVL ACAT1 ACLY ACO2 ACOT13 ACOT7 ACOT9 ACP6 ACSF2 ACSS1 ADCK2 AFG3L2 AGK AGPAT4 AHCYL1 AIFM1 AK2 AK3 AKAP1 AKR7A2 ALAS1 ALDH18A1 ALDH1B1 ALDH1L2 ALDH2 ALDH3A2 ALDH4A1 ALDH5A1 ALDH6A1 ALDH7A1 ALDH9A1 ALKBH1 ALKBH7 ANTKMT APEX1 APOO APOOL ARF5 ARG2 ARL2 ARMCX3 ASPNAT ATAD1 ATAD3A ATAD3B ATP5F1A ATP5F1B ATP5F1C ATP5F1D ATP5F1E ATP5MC1 ATP5MC2 ATP5MC3 ATP5ME ATP5MF ATP5MF-PTCD1 ATP5MG ATP5PB ATP5PD ATP5PF ATP5PO ATPAF1 ATPAF2 ATPSCKMT AURKAIP1 BAD BAX BBC3 BCAT2 BCKDHA BCKDHB BCKDK BCL2L13 BCS1L BID BLOC1S1 BNIP3 BNIP3L BOLA1 BOLA3 BPHL C15orf61 C1QBP C8orf82 CARS2 CASP3 CAT CBR4 CCDC127 CCDC51 CCDC90B CDK5RAP1 CHCHD1 CHCHD2 CHCHD3 CHCHD4 CHCHD5 CHCHD6 CHCHD7 CHPT1 CISD1 CLPB CLPP CLPX CMC1 CMC2 CMC4 COA1 COA3 COA4 COA5 COA6 COA7 COA8 COASY COMT COMTD1 COQ10A COQ10B COQ2 COQ3 COQ4 COQ5 COQ6 COQ7 COQ8A COQ8B COQ9 COX11 COX14 COX15 COX16 COX17 COX18 COX19 COX20 COX4I1 COX5A COX5B COX6A1 COX6B1 COX6C COX7A2 COX7A2L COX7B COX7C COX8A COXFA4 CPOX CPS1 CPT2 CRLS1 CS CSKMT CYB5B CYB5R3 CYC1 CYCS DAP3 DARS2 DBI DCAKD DCXR DELE1 DGLUCY DGUOK DHRS7B DHTKD1 DHX30 DIABLO DLAT DLD DLST DMAC1 DMAC2 DMAC2L DNAJC11 DNAJC19 DNAJC30 DNLZ DNM1L DTYMK DUT EARS2 ECHDC1 ECHS1 ECI1 ECI2 ECSIT EFHD1 ELAC2 ENDOG ERAL1 ETFA ETFB ETFDH ETHE1 EXD2 FAHD1 FAM162A FASN FASTKD2 FASTKD4 FDPS FDX1 FDX2 FECH FH FIS1 FKBP10 FKBP8 FLAD1 FMC1 FOXRED1 FPGS FUNDC1 FUNDC2 FXN GADD45GIP1 GARS1 GATB GATC GCAT GCDH GDAP1 GFER GFM1 GFM2 GHITM GLDC GLOD4 GLRX2 GLRX5 GLS GLUD1 GOLPH3 GOT2 GPAM GPD2 GPX1 GPX4 GRHPR GRPEL1 GRPEL2 GRSF1 GSR GSTK1 GSTZ1 GTPBP10 GTPBP3 GUF1 GUK1 HADH HADHA HADHB HAGH HCCS HDHD3 HDHD5 HEBP1 HIBADH HIBCH HIGD1A HIGD2A HINT1 HINT2 HINT3 HMGCL HSCB HSD17B10 HSD17B4 HSDL1 HSDL2 HSPA9 HSPD1 HSPE1 HTD2 HTRA2 IARS2 IBA57 IDH2 IDH3A IDH3B IDH3G IDI1 IMMP1L IMMT ISCA2 ISCU ISOC2 IVD KARS1 KYAT3 L2HGDH LACTB2 LAP3 LARS2 LDHB LETM1 LETMD1 LONP1 LRPPRC LYPLA1 LYPLAL1 LYRM2 LYRM4 LYRM7 MACROD1 MAIP1 MALSU1 MARCHF5 MARS2 MAVS MCAT MCCC2 MCL1 MCRIP2 MCU MCUB MCUR1 MDH2 ME2 MECR METTL17 METTL5 MFF MFN1 MFN2 MGARP MGME1 MGST3 MICOS10 MICOS13 MICU1 MICU2 MIEF1 MIGA1 MIMS2 MIPEP MMAB MMADHC MMUT MPC1 MPC2 MPST MPV17 MPV17L2 MRM2 MRM3 MRPL1 MRPL10 MRPL11 MRPL12 MRPL13 MRPL14 MRPL15 MRPL16 MRPL17 MRPL18 MRPL19 MRPL2 MRPL20 MRPL21 MRPL22 MRPL24 MRPL27 MRPL28 MRPL3 MRPL30 MRPL32 MRPL33 MRPL34 MRPL35 MRPL36 MRPL37 MRPL38 MRPL39 MRPL4 MRPL40 MRPL41 MRPL42 MRPL43 MRPL44 MRPL46 MRPL47 MRPL48 MRPL49 MRPL50 MRPL51 MRPL52 MRPL53 MRPL54 MRPL55 MRPL57 MRPL58 MRPL9 MRPS10 MRPS11 MRPS14 MRPS15 MRPS16 MRPS17 MRPS18A MRPS18C MRPS2 MRPS21 MRPS22 MRPS23 MRPS24 MRPS25 MRPS26 MRPS27 MRPS28 MRPS30 MRPS31 MRPS33 MRPS34 MRPS35 MRPS5 MRPS6 MRPS7 MRPS9 MRRF MRS2 MSRB2 MSRB3 MTARC1 MTCH1 MTERF3 MTERF4 MTFP1 MTFR1 MTFR1L MTG1 MTG2 MTHFD2 MTHFS MTIF2 MTPAP MTX1 MTX2 MTX3 MUL1 MYG1 NADK2 NARS2 NAXE NBR1 NDUFA1 NDUFA10 NDUFA11 NDUFA12 NDUFA13 NDUFA2 NDUFA5 NDUFA7 NDUFA8 NDUFA9 NDUFAB1 NDUFAF2 NDUFAF3 NDUFAF4 NDUFAF8 NDUFB1 NDUFB10 NDUFB11 NDUFB2 NDUFB3 NDUFB4 NDUFB5 NDUFB6 NDUFB7 NDUFB8 NDUFB9 NDUFC1 NDUFC2 NDUFS2 NDUFS4 NDUFS5 NDUFS6 NDUFS7 NDUFS8 NDUFV1 NDUFV2 NDUFV3 NFS1 NFU1 NGRN NIF3L1 NIPSNAP1 NIPSNAP2 NIPSNAP3A NIT1 NIT2 NLRX1 NME3 NME4 NNT NOCT NRDC NSUN2 NSUN3 NT5DC2 NTHL1 NUBPL NUDT19 NUDT2 NUDT5 NUDT8 NUDT9 OAT OCIAD1 OGDH OMA1 OPA1 OXA1L OXCT1 OXLD1 OXSM PAICS PANK2 PARK7 PARL PC PCCB PDE12 PDF PDHA1 PDHB PDHX PDK1 PDK2 PDK3 PDPR PDSS1 PET100 PET117 PEX11B PGAM5 PGS1 PHB1 PHB2 PHYH PICK1 PINK1 PISD PITRM1 PLD6 PLGRKT PLPBP PMAIP1 PMPCA PMPCB PNKD PNPO PNPT1 POLB POLDIP2 POLG POLRMT PPA2 PPIF PPTC7 PRDX2 PRDX3 PRDX4 PRDX5 PRDX6 PRELID1 PRELID3B PRORP PRXL2A PTCD1 PTCD3 PTGES2 PTGR3 PTPMT1 PTRH1 PTRH2 PUS1 PUSL1 PXMP2 PYCR1 PYCR2 PYURF QDPR QTRT1 RAB24 RAB5IF RARS2 RCC1L RDH14 REXO2 RFK RHOT2 RIDA RMDN1 RMDN3 ROMO1 RPIA RPUSD3 RPUSD4 RSAD1 SAMM50 SCO1 SCO2 SCP2 SDHA SDHAF1 SDHAF2 SDHAF3 SDHAF4 SDHB SDHC SDHD SDR39U1 SELENOO SFXN1 SFXN2 SFXN4 SHMT2 SLC25A1 SLC25A10 SLC25A11 SLC25A13 SLC25A14 SLC25A19 SLC25A20 SLC25A22 SLC25A28 SLC25A3 SLC25A32 SLC25A36 SLC25A38 SLC25A39 SLC25A4 SLC25A44 SLC25A46 SLC25A5 SLC30A9 SLIRP SMIM20 SMIM8 SNAP29 SND1 SOD1 SOD2 SPG7 SPR SPRYD4 SPTLC2 SSBP1 STARD7 STOM STOML2 STYXL1 SUCLA2 SUCLG1 SUPV3L1 SYNJ2BP TACO1 TARS2 TFAM TFB1M TFB2M TIMCC TIMM10 TIMM10B TIMM13 TIMM17A TIMM17B TIMM21 TIMM23 TIMM29 TIMM44 TIMM50 TIMM8A TIMM8B TIMM9 TIMMDC1 TMEM11 TMEM126A TMEM126B TMEM177 TMEM205 TMEM65 TMEM70 TMLHE TOMM20 TOMM22 TOMM34 TOMM40 TOMM5 TOMM6 TOMM7 TOMM70 TOP1MT TRAP1 TRIAP1 TRMT1 TRMT10C TRMT5 TRMU TRUB2 TSFM TSPO TST TTC19 TUFM TXN2 TXNRD1 TXNRD2 UNG UQCC1 UQCC2 UQCC3 UQCR10 UQCR11 UQCRB UQCRC1 UQCRFS1 UQCRH UQCRQ USP30 VDAC1 VDAC2 VDAC3 WARS2 XPNPEP3 YARS2 YME1L1 YRDC
